Gene lists read by software from the paper's tables and supplementary files (Rummagene). Names were converted to human gene symbols, whatever the organism studied; row order is not kept.

Genes (20): CD3D, CD3G, CXCL13, CXCL14, CXCL3, CXCL9, GZMA, GZMB, HLA-A, HLA-B, HLA-DPB1, HLA-DQB1, HLA-DRA, HLA-DRB1, HLA-DRB4, IL2, ITGAX, MS4A1, PTPRC, STAT1
Column: 41467_2022_30709_MOESM6_ESM.xlsx-Fig_5D-Unnamed_0

Paper: PMC9151760
